Paper: PMC8935729
Source: Rummagene, which extracts columns of genes from supplementary tables. Genes are given as human symbols even where the study used another organism, and not in the table's order.

Column: ott-15-267.nxml--Genes
Caption: pathological examination and genetic analysis, results of which are shown in Figure 1 and **Table 1**  Genetic Test Results of PatientsHER2VEGFR2PD-L1MSICCND1ABCB1TUBB3
Genes (6): ABCB1, ERBB2, CD274, TUBB3, KDR, CCND1
